Source: Rummagene, which extracts columns of genes from supplementary tables. Genes are given as human symbols even where the study used another organism, and not in the table's order.

Genes (21): CYP2C8 MAPK1 CYP1A2 ESR1 CXCL12 HSD17B2 NR1I2 RXRA ALDH2 DNM1 CYP2C19 CYP17A1 PIK3R1 NEK2 CDK1 CYP3A4 CYP2C9 AKR1C3 NR0B2 COMT CYP1A1
Column: main.nxml-Table_7-Genes

Paper: PMC11544044
